Paper: PMC2767323
Source: Rummagene, which extracts columns of genes from supplementary tables. Genes are given as human symbols even where the study used another organism, and not in the table's order.

Column: v1.xml-Table_3-Nuclei; v1.xml-Table_5-Nuclei
Genes (7): DAO, ARC, GDF15, NTS, CALR, GC, ARFGAP2

Column: v1.xml-Table_4-Source
Genes (5): CALR, ARC, GDF15, NTS, GC
